Paper: PMC5669906
Gene lists read by software from the paper's tables and supplementary files (Rummagene). Names were converted to human gene symbols, whatever the organism studied; row order is not kept.

Column: oncotarget-08-82491-s002.docx-0-Gene_Name
Caption: metabolic genes was surveyed by quantitative real-time PCR assay using the corresponding primer sets (**Supplementary Table 1**)
Genes (18): ELOVL6, FASN, ACSS2, CD36, CPT1C, ELOVL7, FABP3, FADS1, ACSS1, PNPLA2, ACLY, HADH, ACSL1, AGPAT1, ELOVL5, FABP4, ACADVL, ECHS1
